Source: Rummagene, which extracts columns of genes from supplementary tables. Genes are given as human symbols even where the study used another organism, and not in the table's order.

Genes (95): MAML3, GLIS3, NUMB, PLD1, SOD2, GNG2, TBC1D9, AMPD3, PRSS3, RPS6KA3, FAM13A, RORA, NRG1, LRFN5, GIGYF2, LPXN, CNIH3, ANK3, NCOA7, MAP3K4, TMEM164, PTCHD4, FAF2, PKIA, PCMTD1, CDH13, DKK2, MCTP1, SERPINB8, MREG, DIP2B, RAB38, PLEKHB2, RFX8, KCNN2, MME, MAN1A1, TEX10, PANX1, CREBRF, SNRK, COL4A6, EFNA5, KCNMA1, RAB22A, PODXL2, RFX3, ANTXR2, COLEC10, MTHFD2L, ATG7, CLDN12, SVIL, GRIP1, ARL8B, COL4A5, SLC6A15, CDK17, SRPK1, RB1CC1, PDE4B, DPP4, SLC9B2, DTNA, PIEZO2, AFAP1L2, PPM1H, KYNU, AKAP6, DHX32, HECA, IL1RAPL1, CDK14, RAB27B, PRLR, RGS17, ARHGAP24, CD36, RASSF5, DNHD1, STXBP1, DCBLD2, ERO1A, IRAK3, MXI1, SMTN, SLC1A3, PNPLA8, ECE1, ARSG, SDCCAG8, NDRG1, MCC, HMGA2, BET1
Column: 41467_2020_19878_MOESM7_ESM.xlsx-Genes_escaping_K27me3-Genes_up-regulated_in_RIS_with_decreased_interactions_with_H3K27me3_regions
Caption: Using the Hi-C data, we identified 3**4**  Supplementary Data 4

Genes (664): TSPYL4, MCM5, SIRPA, LDB2, VILL, PMF1, CSNK1E, PLAC9, EHF, B4GALT5, TRIM8, STK24, ITGA11, STAT6, SAMD11, HOXA5, RARA, ASAP3, PMP22, CCR1, C1QTNF1, CRKL, RHOBTB1, JUND, BACE1, COL1A1, H2BC5, ANKRD13A, CST4, H2AC6, MREG, LAMTOR2, BTN2A1, PTGS2, CDKN2A, KCNJ15, TONSL, ZNF395, CD44, VAC14, BET1, DEPDC1, ADAR, MLXIP, CEP152, VPS45, LCE2A, DIS3L, EIF4G2, KYNU, ZSWIM8, CLIP2, GLI2, PSAP, MYH9, EDN1, PDLIM4, ZCCHC14, PNKD, MIMS2, ANXA2, CDC14B, NR4A3, PRDM1, ANXA6, IL1B, MCC, OTUB2, B4GALT1, CXCL2, SEC16A, ZC2HC1A, TSEN15, PELO, ATG7, NXNL2, DOCK10, ATP6V1G1, KLHL17, TNFSF4, VASP, DPP4, FLOT1, PC, CXCL8, ABCC3, PCNA, MTHFD2L, CEBPB, CTSB, PPIF, MEIS1, PAMR1, QPCT, TMEM158, NMNAT2, ECE1, CTSH, AHDC1, CPEB4, AAMP, RHBDD1, YIPF5, TGM2, GRPR, KATNB1, EHBP1, PCDH18, CDH13, PAFAH1B3, NPR3, ITPR3, ZCRB1, SPEG, BDKRB1, XYLT2, ODC1, CENPC, COL4A1, ACTC1, TRIM62, STXBP5, SLC25A45, MMP3, MAD2L1, RAC2, FTH1, PTRH2, HMGXB3, SHKBP1, TWIST2, ANXA5, RNF141, CELSR1, SDCCAG8, AKAP12, TBC1D14, SUFU, THBS1, PLEKHN1, IL24, KIFC1, GALNT5, PPIP5K2, DSN1, HEY1, PPFIBP1, OXTR, C1QTNF2, FZD8, ADM, ETV4, STK32C, FAM180A, ABCG1, AMPD3, STOML2, PATZ1, IGF2, RAPGEF4, S1PR3, GAS7, KAT2A, SMAD3, CD93, CHAF1A, LRIG3, LRRN3, CDC42EP4, CSRP2, NUAK2, RPA1, POLM, VHL, MFSD11, PSMC3IP, CHST2, NINJ1, MTMR11, DSEL, VMP1, TSPAN14, POC1B, ENGASE, CCDC71L, IQGAP3, NECTIN3, NAB1, GABBR2, GRINA, B9D2, H2BC21, GHDC, STEAP1B, CDC6, CAMLG, ABTB3, SLC7A11, SCARB1, VCL, NID2, ANGPTL2, TNIP3, STC1, SARAF, YPEL2, ATG16L2, MYBL2, TGFB2, FGF7, ADA, ACVR1B, MOK, CNNM2, TBC1D10A, SASH1, RRBP1, NOTCH1, MICAL2, MAPK8IP1, RHBDF1, UBTD1, NBL1, RNF217, LIF, TRPA1, GNG11, CREB3L1, FOXL1, SERP2, DUSP6, INSYN2B, CDKN2B, LRRC27, MTSS1, FRMD4A, MLX, FRY, SMAP2, HMGA2, RNF19B, TPM1, NTF3, HECA, WDR81, MACROH2A1, ITGB3, MRGBP, ETFB, NREP, CDK17, ZFP36L1, CACNG7, USP3, PLIN2, NUDT5, SDC1, TET3, TBX3, IER3, TENT5C, INHBA, BPGM, SCAND1, VWA5A, TMPO, AKR1B1, SLC9B2, EVC, SLC16A6, FAH, PFAS, DISP1, TLE3, ANLN, GCAT, CPOX, KCNMA1, SH3BP5, TK1, SLCO4A1, CRTC2, ELP4, RHBDF2, FAM43A, NAA50, MAVS, EFHD2, DLG1, KIFC2, ZNF496, MAD2L1BP, MYEOV, FANCG, SLC44A2, PLBD2, GCLM, NAALADL2, SHANK1, IGFBP5, ATXN10, TNFSF15, APP, AHR, AGO2, GJC1, EAF1, RILP, SIRAL2, SLC20A1, JAZF1, AEBP1, SETDB2, CYP26B1, RGS10, SGIP1, TFPI2, CBLB, LSG1, DEDD2, JDP2, GPR68, PLEKHG5, DNAJB5, DCN, FEM1B, HAUS4, ATP1B1, CDKAL1, NFKBIE, ASB2, BST1, HNRNPDL, NFS1, PPP1R16A, EXT1, VEGFC, MAF1, IL6, SEL1L3, TNFAIP2, CSF3, TRPC4, CYP19A1, NALF1, CDCP1, SOCS3, CANT1, IRGQ, MYC, HEPHL1, EDIL3, COL27A1, SVIL, HMGA1, KLHL21, BHLHE40, RFTN1, FZD6, SMG5, ERCC1, RHOD, ACAA2, HS1BP3, PDE5A, ARSG, SRGAP1, PARVA, ZFTRAF1, TRIB3, ORMDL3, CYB5D1, KRT80, E2F7, SUSD2, REPIN1, PACS1, ABTB2, SECISBP2, ACSL5, ZBTB21, HAS2, SOX9, DCBLD2, NUMBL, TEAD1, EPS15L1, ITPRIPL2, SERINC3, PICK1, IRF1, HAUS6, SLC18B1, SMOX, APCDD1L, FOXP4, MRPL14, CPED1, CLDN11, ARRDC2, PHC2, TGIF1, CTIF, RRM2, COL13A1, PLEKHJ1, SERINC2, GSE1, CDC45, FBN1, DOCK5, VASH1, GSK3A, SPARC, CLEC11A, PELI1, PBX1, SLC51A, CDK14, NR1D1, UNC5B, SPATA2, SNRNP25, ATP6V0E1, ZNF217, PTP4A2, RASA1, SEC14L2, XRCC4, MMP1, ACTG2, CNTNAP1, FANCE, SMAD6, CAMK2G, CSF2, CHRNA1, FGF5, SESN2, FJX1, AURKB, SYNGAP1, COL3A1, KDM6B, SIK1, DNAJC15, VCAM1, TRIM6, H6PD, BTN3A2, WASF3, CHD3, WIPI1, ZNF438, CARS1, ARHGEF17, RAB3B, AJUBA, WNK4, ZWILCH, FYN, POU2F2, CNOT12, INKA2, IRAK2, NT5E, FOSB, CCDC8, IGFBP4, ZNF34, EGFL7, EXOSC4, CSRP1, TOP1, MDM2, FYCO1, TOMM34, EXOSC9, CYSTM1, ITGA2, STAMBPL1, CRISPLD2, SNAI1, HSF1, PRIM2, MAP4K5, TAMALIN, MLPH, WBP2, TG, CSF1, STK4, PRICKLE1, GPR153, CDC42EP2, ATP6V0A1, ARL4A, RNASET2, SPRED1, SEMA7A, UBE2Q1, TMEM53, NFIX, TP53, MSRB3, MID1IP1, ARMC9, SHC3, NPC2, CTSC, COL8A1, LTBP4, CCL2, GLRX, SMC3, CCNA2, OSR1, COL4A2, GADD45A, TRAF4, LIMK1, CAPN2, PRKD3, COL1A2, RNF149, GPR3, CCDC157, THBD, FAM222B, PLEK2, SMOC1, PER1, SQSTM1, FER1L6, EREG, QSOX2, PDGFB, RABL3, ACTL6A, ITPKC, TNFRSF11B, LCE1F, PXDC1, ICOSLG, ARSJ, CARD19, ANGPT2, H4C8, PRKCE, LRP1, SLC22A5, CDK1, LOXL3, PSMC4, MAP2K1, METTL23, TNFRSF1B, KRT79, CFH, MKI67, NTSR1, COMMD5, SMG7, EXOSC5, SHROOM1, CPM, NDP, MDC1, PIGV, RBPJ, IVL, LIPG, ADGRG6, LYPD1, ARHGEF10L, CENPF, AFMID, KCNF1, ABTB1, PLAU, U2AF1, RBM17, MRAS, FAM20C, UBQLN4, DUSP4, SPRY2, TIGD6, HSD17B2, TSHZ3, CTC1, MLLT3, GDPD5, SMG6, SCUBE3, CKAP2L, TOX2, TOP2A, ENG, SMC5, PRDM5, TMEM63B, TIPIN, TMEM107, TRAF3IP2, EGR1, COL5A2, RAB22A, DIO2, GTPBP2, SH3BP4, PRXL2A, CSF1R, ITGA1, SPATA18, CALD1, HABP4, RAD18, MAML3, ARID5B, IFITM10, MPHOSPH9, ACTN4, GRB10, MYPN, TUBB, POFUT3, OTULINL, CCNJL, TIPARP, GSAP, MPG, PALLD, MMP12, MLF1, KDM4B, IL1A, BAIAP2L1, CXCL6, NEIL2, MMP10, AHRR, SEMA3B, ZNF576, ARAP3, SKAP2, CXCL1, FLRT3, RRM2B, HDAC5, NDUFA8, PKIG, SYT7, PREX1, PHLDA1, TLE4, TMCO4, TMCC2, SNAPC4, ATP2B1, RNF215, TP53INP1, NRIP1, S100A10
Column: 41467_2020_19878_MOESM8_ESM.xlsx-Table_S5_Diff_EP_HiC_cHiC-Enhancer-Promoter_EP_differential_interactions_identified_from_cHi-C_or_Hi-C
Caption: To gain a genome-wide picture, we next analysed Hi-C data and identified 1**5**  Supplementary Data 5

Genes (610): CTSB, EIF3A, SORT1, PFKFB3, CRACR2B, S100A4, TRABD2A, PCDHGA10, ADD1, CD151, SNRK, PSMD11, NUMA1, FADD, BRD2, MRC2, RPL28, ERRFI1, BCAR1, SPG7, STK24, INO80B, ZNF687, RSRC1, METRN, CDAN1, SLC20A1, PCDHGB3, CIAO3, STK11, PHF12, AMPD3, ACTR1A, HSP90AB1, SEMA7A, SEPTIN9, RNF24, XRCC3, TPBG, VASN, MYL6, STC2, UBE2R2, PHC2, SPRED3, DHRS12, COL7A1, S100A6, MNT, MVP, EVA1B, INHBA, TMEM132A, BAX, B9D1, TMSB10, TUBB3, C8orf58, CDYL, PPP1R37, PBX3, DDIT4, SH3BGRL3, LDHA, DUSP6, DARS2, PMF1, PCDHGA12, RAB11FIP5, MYADM, SENP3, MIER2, ABHD12, SMARCC2, PIGQ, SLC2A11, RTL10, SMG5, CSNK1E, PCDHGA2, POU2F1, CTNNB1, ARID1B, LTO1, COL27A1, FZR1, ZMYND8, GEMIN7, DAP, SNX25, MAP7D1, RRAS, KLF7, MARK4, TEX2, AXL, FTH1, HDLBP, EDF1, CPSF3, LIF, DIAPH1, BRD4, SLC39A13, KIAA0753, MXRA7, LRRC14, BDKRB2, WDFY2, IL4R, CLMP, COL6A3, SERPINE1, MAP1A, HK2, PLAT, ATP2A2, RPL36, PAFAH1B1, IAH1, RGS17, CYTH2, ANKRD13D, PPP2R1B, LZTR1, LBHD1, INAFM2, S100A16, TSPAN4, CAPRIN1, SPRY4, MXRA8, PANK2, CTTNBP2, TBX5, ETS2, PRR16, PNMA1, LAMB1, PDAP1, NFKBIE, STARD10, TGFBI, ANXA2, PDLIM7, NAV1, HK1, CFAP410, CORO1C, SSBP4, MFHAS1, BEST1, PLAU, THBS1, WNT5A, SH2B3, SNX5, NIBAN2, TAOK2, JMJD6, CD63, ATP6V0B, STAT6, RCC1, ZNF581, CD276, SNF8, GPX4, UBXN11, TAX1BP3, TRNP1, HNRNPH1, KLF13, RPL12, PCDHGA11, CBX6, ILK, ZBTB47, EME2, RPL27A, EXOC3, PSKH1, POLM, WLS, GIT1, TRIM41, DPF3, GPR68, FKBP1A, CARD9, SPARC, EFHD2, BLOC1S1, TAF10, FHOD1, FRMD4A, PPP2R5B, PFN1, NAB2, FAM20C, ZSWIM4, DENND2B, GRK2, RUNX1, ARAP1, SH3BP4, RPL3, ARPC2, SPEN, LRSAM1, SKIC2, RNF123, ANKH, SLC75A1, CTNS, ZNF629, ROCK2, RIPOR3, MIDN, LRRC75A, GLIS2, NKTR, PCDHGA1, CSF1R, EEIG1, CYTH3, HEXIM1, RNF121, MAT2A, IL1B, MIDEAS, ZSWIM8, CXCL1, GNB2, TRPV2, NT5E, MRPL52, BNIP3, WDR83OS, PCDHGB1, ATF4, OAF, RELA, CYGB, CARHSP1, ARHGAP39, DXO, SMAD7, HMGXB3, TCF7L2, PTDSS1, DNM2, DBNL, IL18BP, ELOB, SIAH1, LARP1, PLXND1, RPS19BP1, STC1, GPX3, CEBPD, CLUH, CCDC136, MC1R, ULK4, PCDHGB2, KCNAB1, FCHSD2, HACL2, ERF, TRIM8, EML1, MPG, UAP1L1, STK40, RNF40, MCL1, ZDHHC14, CD59, PALLD, DCHS1, PPP1R14B, PCDHGA6, B4GALT2, CHD3, ALDOA, PSMB7, PCGF3, ARLN, HNRNPUL1, FLNC, ZSWIM9, IGDCC4, PFKL, SYDE1, SPIDR, BMP2, APPL2, FBXL7, GJA1, DGLUCY, RAC2, RUFY1, UQCRC1, PLPPR3, SLC1A5, COL1A1, BCL9L, SSR3, AAMP, MAP3K12, CES2, TMEM120A, MAMDC4, PSMB10, NIN, DAGLB, C1orf198, GIGYF1, MAPK8IP3, BMF, ARID3A, ARIH1, C8orf82, CARD8, IQCK, GSE1, MPHOSPH9, SPSB3, CNOT12, PCDHGA4, DDX49, ARPC1B, PPP1R9B, DOK3, CIRBP, SHC1, TLCD1, TAGLN2, PLEC, LPCAT1, FBXL19, RASA3, TNS3, ZNF79, NOP14, ZNF580, MYO1D, LONP1, SRRM2, LRCH4, DGKI, CHAC1, TPI1, CD44, ANO10, CTNNA1, PXN, AHRR, NCAPH2, GP1BA, TRIOBP, TP53I13, KNOP1, P4HA2, DLGAP4, HCFC1R1, IGFBP4, LOXL2, STIP1, SRA1, ARFRP1, MRPS6, SFXN5, AGAP3, PC, TCF12, TENT5B, ORAI3, FNDC3B, PDLIM1, USP53, PI4KB, RGS3, SMAD3, PCDHGA9, TNFRSF11B, CDK5R1, CCDC9B, CBARP, DDX19A, SLC68A1, SLC25A37, MZF1, PIAS4, PAMR1, SBNO2, PNKP, SIPA1L1, CSF2, VEGFA, DLG5, PCDHGA3, SPSB2, RACK1, CCAR2, TTC7A, BAHD1, EHD1, ELL, KCNMA1, SIPA1, ATN1, RAC1, PCDHGB4, TMEM51, MED31, SPON2, POR, MED26, PCDHGA7, TBC1D16, CXXC5, ITGA1, CD68, IP6K1, WBP1, PHLDA1, ETV6, RAB11FIP3, SLC16A6, EPHA2, ZMIZ1, RREB1, HOMER3, SHOX2, ST3GAL2, SLC6A15, MYL6B, DNAJC4, HMGA1, PCDHGB7, PCDHGA5, COL5A1, KLC1, MFSD12, DOT1L, EPN2, ZNF526, RIN3, HSD11B1L, RIN2, ABCC1, GGCX, KLF6, TUBB, CEP85, CD82, COA1, IRF1, GPSM1, PSMC3, MYL9, PAM16, TMEM208, PRKCA, PDLIM4, GYS1, SMIM29, MOGS, PELO, FKBP2, MRNIP, FER, ASXL1, COL6A1, RPS5, DPH2, HMGA2, GSK3A, RAI1, PCDHGC5, THAP7, CCDC106, MEF2D, LCAT, ATXN2, CTBP1, LSM14B, UBR5, RTL6, B3GALT6, FTL, PTBP1, TYMP, PAPLN, PDE7A, DHPS, PCBP2, LRRC24, SLC16A3, PTOV1, MNMIP1, CDC42EP3, NEK7, TRAPPC3, UBE2Z, GATD3, SLC9A1, PDGFRB, CCND1, PRRT2, SH3GL1, PPIP5K1, POLR3H, HAGHL, PCDHGB6, CALM2, TTBK2, ANO7, SIK2, RNF167, COL6A2, POLR2L, ZFP36L1, TNFSF15, VEGFB, SLC35B2, TMEM219, ABHD15, MT2A, WHR1, F3, SLC2A3, ADD3, APBB3, VASP, CCDC85C, SPINDOC, RPL18, E2F3, RPL13, VMP1, GNB1L, PSMA5, ZC3H12A, MMP1, ARSG, FERMT3, UBAP2, KTN1, USP5, FARP1, KDM4B, MIEF1, OPA3, ACO2, CSNK1D, STEAP1B, PHPT1, TPP1, BMP4, SATB2, LGALS1, NEK6, CRMP1, ZBTB7A, DENND2A, MMP14, STING1, EXOSC4, ACTN4, ITGB5, NPRL3, EXOC7, TNFRSF12A, PCDHGC3, SQSTM1, AGFG2, CHST14, CSKMT, CORO7, ANTKMT, NFIC, NABP1, SH3PXD2A, LMNA, ARHGAP21, FLOT1, SLC15A3, ME3, EIF4A1, SPACA6, P4HB, MED15, MRPL36, ZBTB17, ELK3, ACBD4, CDCP1, PDXK, ADAMTSL4, ZNF608, TNIP1, RPL23A, ARHGEF2, WDR83, SLC12A4, ITGA3
Column: 41467_2020_19878_MOESM9_ESM.xlsx-Genes_with_CIs-Genes_with_Cohesin_Islands_in_RIS
Caption: Supplementary Data 6

Paper: PMC7695716
